Paper: PMC3327438
Gene lists read by software from the paper's tables and supplementary files (Rummagene). Names were converted to human gene symbols, whatever the organism studied; row order is not kept.

Column: mv-v18-830.nxml--Unnamed_0
Caption: reaching detectable concentrations of IL-2, IL-10, IL-12, IFN-α, TNF-α, and GM-CSF was significantly lower (**Table 3**)  Total number of measurable aqueous samples analyzed by multiplexed-bead assayCytokinesIL-2IL-13IL-6IL-10IL-12TNF-αIL-1RαIFN-αCCL2CCL4CXCL8CXCL9CXCL10IL-7GM-CSFVEGF
Genes (11): IL7 CXCL10 IL13 VEGFA IL10 CXCL9 CCL4 CXCL8 CCL2 IL6 IL2
